Source: Rummagene, which extracts columns of genes from supplementary tables. Genes are given as human symbols even where the study used another organism, and not in the table's order.

Genes (13): CXCL12 CCL2 CXCL10 CCL5 CCL3 CXCR4 CXCR2 CCR3 CX3CL1 CCL11 CCR5 CXCL8 CXCL1
Column: 12031_2022_Article_2047.nxml--Chemokine_receptor
Caption: and chemokine receptors in humans and mouse models of AD are summarized in Tables **1**  Changes in expression of chemokines and chemokine receptors in humansCX3CL1MCI and ADSevere AD(Braak V-VI)Early AD (Braak II-IV)CCL2CCL3Peripheral bloodCCL5CCR5CXCL1CXCL8CXCR2CXCL12AD patientsCXCR4CXCL10CSFNo changeCCR3CCL11

Paper: PMC9392685
